Paper: PMC7063446
Gene lists read by software from the paper's tables and supplementary files (Rummagene). Names were converted to human gene symbols, whatever the organism studied; row order is not kept.

Column: nihms-1567269.nxml--Gene
Caption: strongly associated with future risk of CLL (Georgiadis et al., 2017). This profile includes 429**5**  MITM CpG sites significant at FDR < 0.01 for both exposure to any POP and CLL riskPCB153ZFPM1TNFAIP8ZNF471GRIA2EFNA5FOXA1RNF217-AS1GATA4PLPPR4PCDH17ARHGEF12SLC6A2PCDH10LATS2PAX7NEURL3TLR5MIR196BPOU2F3PAX1HOXD8ST6GAL2OLIG1ANKRD33BBTBD3ZNF454BARHL2FOXF2TCF7L2BCL11A
Genes (28): ANKRD33B ARHGEF12 BARHL2 BCL11A BTBD3 EFNA5 FOXA1 FOXF2 GATA4 GRIA2 HOXD8 LATS2 NEURL3 OLIG1 PAX1 PAX7 PCDH10 PCDH17 PLPPR4 POU2F3 SLC6A2 ST6GAL2 TCF7L2 TLR5 TNFAIP8 ZFPM1 ZNF454 ZNF471
